Paper: PMC2690822
Source: Rummagene, which extracts columns of genes from supplementary tables. Genes are given as human symbols even where the study used another organism, and not in the table's order.

Column: pone.0005892.s009.xls-Ratio_2_1251-Unnamed_2
Caption: 2-fold and 472 genes were down-regulated (less than 0.5) in RUNX3 overexpressing HSC3 cells (**Dataset S1**)  (0.88 MB XLS)  Click here for additional data file
Genes (503): TUBGCP5, PSMC2, C1orf53, HOMER1, PTOV1, CA12, DCAF16, EGR1, SLC25A17, GSK3B, FIGNL1, BHLHE41, RALA, SGK1, REEP3, AGPAT5, MAST4, UROS, RAD18, ZNF628, BAG1, WNK1, STARD10, DNAJB12, USP53, ACYP2, SOWAHC, SKAP2, L1CAM, FBXW2, STON2, SCLY, GGPS1, AGPS, CPA3, METAP2, RIF1, CLCA4, INO80B, CYP2R1, DNAJA2, CDC37L1, TRA, MPP7, MOB3C, HNRNPLL, CLCA2, PIR, CALM1, VPS36, KLHL28, ZNF445, SNAP29, LYPLAL1, ITGB8, RAB3GAP1, PIGN, ZNF12, CDT1, NRBF2, AFAP1L1, BCR, VANGL1, C1S, ABCB10, CHCHD10, MXD1, DUSP1, CDC25A, HR, SH3D19, TIMP3, UBR3, KLHL22, TBC1D9, FAM89B, DNAH14, CCNE1, TCF3, ENAH, KCNG1, TMCC1, PCSK9, HIP1, PRXL2A, PKP1, LTB4R, GCLC, PHF13, DHFR2, FAM110C, CC2D1A, DLX3, RPL18, CCDC186, FRS2, OLFML2A, ACAP3, CCNI, THBS2, PHKA1, DIMT1, JUND, EDIL3, MICAL2, NSD3, RECQL, PPP1R9B, OPN3, ZNF175, KDM1A, COL4A5, ELF1, TAX1BP1, CNPPD1, POLR2D, WWTR1, DDX46, HEG1, SRD5A3, BORA, PAK1, RMDN2, INSIG1, ZFP36L2, ASCC2, DPP8, NAV1, CBX2, CHD9, YWHAB, TPRG1, PBX3, AHR, NPNT, PALLD, SOD2, SIAH2, METTL15, CNTN1, MIMS2, EDNRA, FBXL20, RAC1, UBLCP1, TMEM64, TMC4, CES2, ZBTB2, BID, H2AC18, KLHL36, BRD4, PPP1CB, NRP2, G3BP1, RPL37A, INIP, OTUD1, MAP1B, MACIR, SH3PXD2A, MYLIP, DUSP7, ZNF654, CDC42SE1, RAPH1, RAB2A, CYP2S1, ZNF148, NIFK, BCL7A, WIPI2, SPIDR, ACSL1, APC2, RPS6KA3, DCLRE1B, ORMDL3, RDH13, EDARADD, TMEM63B, ZHX1, SCD, DDX5, MYORG, RABL3, USP14, ABHD13, VPS26B, SLC66A3, VMA22, VDR, ATP2B4, FBXO25, RHOB, FMNL2, LCN2, UBE2B, KPNB1, STYX, LPAR5, LRRC58, LFNG, KCTD1, ANXA1, TIGD5, HMGCS1, CIAO1, LDAF1, PDLIM4, CSNK1G1, DSC3, CMTM3, KLHL42, DSG3, EEA1, ACOX1, AKAP12, VGLL3, PPIL2, WASL, BLVRA, LURAP1L, CRTAP, TMEM201, KDSR, TTL, SIAH1, TRAK1, PCDH7, FBXL17, RNF24, PRKCA, CRIPT, AHCTF1, OSBPL2, CPNE2, NCOA1, DSC2, FOXC1, HSPA4, KRCC1, KLF6, SNTB2, RTKN, TTPAL, SUGT1, ARHGDIA, FOXK2, KLC3, NUDT3, STARD4, RDH10, SDR42E1, TINCR, LMBR1, PDPN, RALGDS, CSNK2A2, NIPAL4, PAG1, ARSI, KLF3, GM2A, PKP3, RIPK1, COL5A1, PPP1R3C, EVPL, PLEKHA1, PITPNB, FKBP5, APPBP2, PPP3CC, MAPKAPK5, LNX2, CYFIP1, JADE2, AVL9, FAM111B, GSN, ZNF503, C1orf116, PRMT2IP, KIF1C, TP53RK, SNX18, TUBA4A, PAQR5, NADK2, SHTN1, KRT6B, NAPEPLD, SF3A1, CYP4V2, PURB, SRPK2, RELL1, C1orf21, MYO1D, KLHL20, PDCD6IP, PARD6G, EFNB2, IFNLR1, MSRB3, PRR5, DPY19L4, PRICKLE1, LDLRAP1, RPA1, C5orf24, AJAP1, C3orf38, RGS2, SREBF2, BPNT1, KPNA4, NIPAL2, EIF1, FUBP3, FNDC3B, TMEM106B, CAMK2D, KIAA0930, PRRG4, CD59, SRSF8, RANBP2, EXOC5, ATP5MG, LRRC40, MRPL37, PTPRE, PRDM2, DNAJC21, RBM18, MARK4, PAQR3, ACKR3, KIF2A, AHNAK2, OPTN, CALD1, LYRM2, CACNB3, MYO1B, GJB6, KBTBD8, RAB31, CSTF2T, CNTROB, CUL4A, CLMP, RGMB, FOXO3, KDM1B, LARP6, TLE3, PDCD4, SH3PXD2B, SREBF1, GPATCH11, CCNE2, MAGI3, QSOX2, ARIH1, EPHA4, GFM1, TRIM23, NOX1, FAR1, STX6, H6PD, IL20RB, PPP1R14C, BICD1, MINDY2, BCL11B, TPM4, CDKN2B, IGFBP3, E2F6, PTP4A1, RAB7A, JOSD2, ZBTB43, GTPBP8, RCAN3, MAPKAP1, ATE1, EIF5A2, MPRIP, ERICH1, SNCA, GMDS, SESN3, ZNF813, FZD8, ENDOD1, SH3BP2, CPEB2, SPTLC3, RAB27B, EHD2, ADGRL1, DENND2C, TCEAL8, SLFN5, S100A3, SNX13, SEC23B, MAP4, TTC33, G6PD, CSRNP2, PIP, AQP3, UBE2W, MYO1C, TNS4, RER1, SLC7A8, HECTD1, SLC6A8, SAMD9, KREMEN1, TXNL4B, TAF1B, KRT6A, LYPD3, KLF4, ANKHD1, EGLN2, UBE3A, HMGB1, FLRT3, BCLAF1, GPR137B, ABHD6, CXXC5, PCGF5, MLF1, HIC2, TRIM13, CACFD1, ZNF367, LRRC75B, SFR1, SSPN, CRKL, TUBGCP2, LUC7L2, CDK5R1, WASF2, ZNRF2, ZNF706, TSHZ3, VASP, LYSMD4, POLR1D, DKK3, SKI, GPR153, EPN2, ZNF324B, PRNP, YARS2, PHF14, NEDD1, SLC30A5, CASK, EEIG1, RABEP1, SSR1, JAZF1, ZNF639, DBP, KCTD15, ISYNA1, LRP11, MED14, DCUN1D1, RAB3D, ADK, FERMT1, CYCS, USP46, CPEB4, CAPN7, FGFR1OP2, PPARA, RAPGEF1, LRPPRC, SRSF10, JUNB, CAST, NCS1, ATXN10, SGMS2, MAP7, FRMD4B
